Paper: PMC8021786
Source: Rummagene, which extracts columns of genes from supplementary tables. Genes are given as human symbols even where the study used another organism, and not in the table's order.

Column: table1.xlsx-Increased_survival-Dataset_TCGA-CESC_WGCNA_palevioletred2_Immune_Module
Caption: Click here for additional data file
Genes (440): ABCB4, ABCD2, ABI3, ACAP1, ACSM5, ADA2, ADGRG5, ADORA2A, AIF1, AKAP5, AKNA, ANGPTL6, ANKRD55, AOAH, APBB1IP, APEX2, APOBEC3F, APOBEC3H, APOBR, APOC1, APOL3, ARHGAP15, ARHGAP25, ARHGAP30, ARHGAP9, ARID5A, ARMH1, ARRB2, ARRDC5, ASGR2, ASMT, ATF5, BATF, BCL2L14, BFSP2, BHLHE22, BIN2, BLK, BTK, BTLA, C11orf21, C16orf54, C19orf38, C1QA, C1QB, C1orf162, C5AR1, C8G, CACNA2D4, CC2D2B, CCL18, CCL5, CCR5, CCR6, CD101, CD1B, CD1C, CD1E, CD2, CD200R1, CD244, CD247, CD27, CD28, CD300LF, CD33, CD37, CD38, CD3D, CD3G, CD4, CD40LG, CD48, CD5, CD52, CD53, CD69, CD74, CD79B, CD86, CD8A, CD8B, CD96, CEACAM21, CELF2, CEND1, CERKL, CETP, CIMAP1B, CISH, CKB, CLEC10A, CLEC12A, CLEC2D, CLEC4A, CLEC7A, CLEC9A, CLIC2, CNR2, COL6A5, CORO1A, COX11, CPA3, CPNE5, CR1, CRTAM, CSF2RA, CST7, CTLA4, CTRL, CTSO, CXCL13, CXCL9, CXCR3, CXCR4, CXCR5, CXorf65, CYSLTR2, CYTIP, DCANP1, DCSTAMP, DENND1C, DENND2D, DERL3, DHX58, DNAJC5B, DOCK10, DOCK2, DOCK8, DOK2, DPEP2, DTHD1, EBI3, ELMO1, EMILIN2, EPB41L3, ERMN, EVI2A, EVI2B, EVL, EXOC3L4, F5, FAM78A, FCER1G, FCGR1A, FCMR, FCRL1, FCRL3, FCRL4, FCRL6, FERMT3, FGD2, FGD3, FGL2, FLT3, FLT3LG, FNBP1, FOXP3, FUT7, GAB3, GAPT, GBP4, GFI1, GHRL, GIMAP1, GIMAP4, GIMAP5, GIMAP6, GIMAP7, GIMAP8, GLIPR2, GMFG, GMIP, GNG2, GNGT2, GPR132, GPR171, GPR18, GPR183, GPR55, GPR82, GRAP2, GRIN3A, GRIPAP1, GSDMB, GYPC, GZMB, GZMH, GZMK, GZMM, HAMP, HAPLN3, HAVCR2, HCK, HCLS1, HHEX, HS3ST2, HSD17B14, HTRA4, ICAM3, ICOS, IDO1, IDO2, IFI30, IFI35, IGFLR1, IGSF6, IKZF1, IL10RA, IL12RB1, IL16, IL18BP, IL18R1, IL18RAP, IL21R, IL22RA2, IL27, IL2RA, IL2RB, IL3RA, IL4I1, IL9R, INPP5D, INSL3, IPCEF1, IRAG2, ITGAD, ITGAE, ITGAL, ITGB7, ITK, ITM2A, JAK2, JAK3, JAKMIP1, JAML, JCHAIN, KCNJ10, KIR2DL3, KIR3DL1, KLHDC7B, KLHL6, KLRB1, KLRD1, KLRG1, KLRK1, LAG3, LAPTM5, LAT, LAT2, LCK, LCP1, LGALS2, LGALS9, LILRB2, LIMD2, LRRN3, LSP1, LST1, LTA, LY86, LY9, LY96, LYZ, MAP4K1, MEIS2, MFNG, MPEG1, MS4A6A, MS4A7, MYO1F, MYO1G, N4BP2L1, NCKAP1L, NFAM1, NIBAN3, NKG7, NLRC5, NR4A3, NUGGC, OLFML3, OSCAR, P2RY10, P2RY12, P2RY13, P2RY14, PAOX, PARP15, PATL2, PDCD1, PDE6G, PER1, PHKA2, PIK3AP1, PIK3CD, PIK3CG, PIK3R5, PIK3R6, PILRA, PKD2L1, PLA2G2D, PLAAT4, PLD4, PLEK, PLEKHO1, POLB, PPM1M, PPP1R16B, PRAM1, PRF1, PRKCB, PSMB10, PSME2, PSTPIP1, PTPN22, PTPN6, PTPN7, PTPRC, PTPRCAP, PTPRN2, PVRIG, PYHIN1, RAB33A, RAB37, RAMP3, RASAL3, RASGRP1, RASSF2, RCSD1, RENBP, RFX2, RGL4, RGS1, RGS13, RHOH, RIPOR2, RNASE6, RNF166, RRAGB, RTN1, RTP5, RUFY4, S100B, S1PR4, SAMD3, SAMSN1, SASH3, SCIMP, SCML4, SCUBE1, SDS, SECTM1, SELL, SELPLG, SEMA4D, SH2D1A, SH2D3C, SHFL, SIGLEC1, SIGLEC10, SIGLEC7, SIGLEC8, SIRPG, SIT1, SLA, SLA2, SLAMF1, SLAMF6, SLAMF7, SLC12A3, SLC15A3, SLC25A53, SLFN14, SMAP2, SMIM19, SNAI3, SNX20, SP100, SP140, SPATC1, SPI1, SPN, SPOCK2, SRGN, ST3GAL5, STAC3, STAP1, STAT5A, STK17B, SYTL3, TARP, TASL, TBC1D10C, TBX21, TCL1A, TEPSIN, TESPA1, THEMIS, TIFAB, TIGIT, TIMD4, TIPE2, TLR1, TLR10, TLR7, TM6SF1, TMEM156, TMEM86A, TNFRSF13B, TNFRSF14, TNFSF13B, TOGARAM2, TOX, TPSAB1, TPSB2, TRAF3IP3, TRAFD1, TRANK1, TRAT1, TREM2, TREML1, TRPV2, TSC22D3, TSHR, TSPAN32, TTC16, TTC24, TXK, TYROBP, UBA7, UBASH3A, VCAM1, VPREB3, WAS, WDFY4, WIPF1, ZNF101, ZNF683, ZNF80, ZNF831

Column: table1.xlsx-Decreased_survival-Data_source_TCGA-CESC_WGCNA_palevioletred2_Immune_Module
Caption: Click here for additional data file
Genes (40): AICDA, APOC4, ARPC1B, CLEC4C, CLNK, CTAGE6, DCAF4L2, DNAH8, ELAVL4, FBXL18, HEATR9, HSD17B2, HSPG2, IL2, KIR2DL1, LMBR1L, MCEMP1, NPY2R, OR52N4, PCDHB3, PCDHB6, PCDHGA10, PCDHGA2, PCDHGB4, PCDHGB5, PCDHGC4, PROK2, PSMA8, RHBDF1, SBK2, SEMA3C, SPP1, STPG4, SUN1, TDO2, TREM1, TRIM25, ULBP3, XCR1, ZNF334

Column: table1.xlsx-Immune_suppression-Data_source_TCGA-CESC
Caption: Click here for additional data file
Genes (49): ARG1, BTLA, CD160, CD244, CD27, CD274, CD276, CD70, CTLA4, ENTPD1, FASLG, FOXP3, HAVCR2, ICOSLG, IDO1, IDO2, IGSF11, IL10, IL10RA, IL10RB, IL1A, IL1B, KLRG1, LAG3, LGALS9, NT5E, PDCD1, PDCD1LG2, TGFB1, TGFB2, TGFBR1, TGFBR2, TIGIT, TNFRSF12A, TNFRSF13B, TNFRSF13C, TNFRSF14, TNFRSF17, TNFRSF18, TNFRSF4, TNFRSF9, TNFSF10, TNFSF12, TNFSF13, TNFSF13B, TNFSF18, TNFSF4, TNFSF9, VTCN1
